Gene lists read by software from the paper's tables and supplementary files (Rummagene). Names were converted to human gene symbols, whatever the organism studied; row order is not kept.

Genes (11): C9, DIO2, C2, C5, C6, DIO3, C3, C7, ACKR2, MAB21L3, C4A
Column: fnagi-12-00073.nxml--Participant
Caption: age- and education-matched healthy adults participated and completed all procedures in this study (see **Table 1**)  Participants' demographic informationC1C2C3C4C5C6C7C8C9Control group mean (SD)D1D2D3D4D5D6D7Dementia group mean (SD)

Paper: PMC7100367
